Gene lists read by software from the paper's tables and supplementary files (Rummagene). Names were converted to human gene symbols, whatever the organism studied; row order is not kept.

Genes (7): ADAM10, BUB1, GCNT3, GOT1, MET, PPARG, SOX2
Column: JAPTR-13-44.nxml--Protein
Caption: the molecular docking of gemcitabine and calotropone toward the focused proteins have been presented [**Table 1**]  Comparative affinity energy and molecular interactions of calotropone dan gemcitabine with proteinsGCNT3GOT1c-MetPPARGBUB1Nf-KβSOX2ADAM10

Paper: PMC8820343
